Paper: PMC4271744
Source: Rummagene, which extracts columns of genes from supplementary tables. Genes are given as human symbols even where the study used another organism, and not in the table's order.

Column: main.nxml--Gene_name
Caption: largest isoform was used. The full list of NRSF binding sites is detailed in **Table 3**  Predicted NRSF regulation of genes affecting moodACEADRBK2ARNTLBCRBDNFCASP8CRHDISC1DRD3DRD4DTNBP1FKBP5FOSGABRA5GAD1GRIK3GRM3JUNMAGMAOAMLC1MOBPMTHFRNAPGNCAM1NR1D1NR3C1NRG1PAFAH1B3PER3PDLIM5RELNRFX4RGS4SLC12A6SLC6A2SLC6A4SULT1A1TFTIMELESSTPH2XBP1
Genes (94): ACE, ADCYAP1, ATP2A2, BCR, BDNF, BMAL1, CASP8, CCND2, CHRNA7, CIT, CLOCK, COMT, CREB1, CRH, CRHBP, DAO, DISC1, DLX1, DRD1, DRD3, DRD4, DTNBP1, ERBB3, FAT1, FKBP5, FOS, GABRA5, GAD1, GCH1, GPR50, GRIK3, GRIK4, GRIN2B, GRK3, GRM3, GRM4, GSK3B, HSP90B1, HSPA5, HTR1B, HTR2A, IL1RN, IMPA1, IMPA2, INPP1, ISYNA1, JUN, KCNN3, MAG, MAL, MAOA, MLC1, MOBP, MOG, MT-ND4, MTHFR, NAPG, NCAM1, NDUFV1, NDUFV2, NOS1AP, NR1D1, NR3C1, NRG1, NTRK2, OLIG2, P2RX7, PAFAH1B1, PAFAH1B3, PCNT, PDLIM5, PER3, PIP4K2A, PLA2G1B, PLA2G4A, PLCG1, PLP1, POLG, PTGS2, RELN, RFX4, RGS4, SLC12A6, SLC6A2, SLC6A3, SLC6A4, SULT1A1, SYNGR1, TAAR6, TF, TIMELESS, TPH1, TPH2, XBP1

Column: main.nxml--Lithium
Genes (17): ACE, BDNF, DRD3, FOS, GAD1, GRIK3, MOBP, MT-ND4, NCAM1, NR1D1, NRG1, PER3, RELN, RGS4, SLC6A2, SULT1A1, TIMELESS

Column: main.nxml--Unnamed_4
Genes (18): BCR, DRD3, FKBP5, GABRA5, GAD1, JUN, MAG, MLC1, MOBP, MTHFR, NR1D1, NRG1, PAFAH1B3, PER3, RELN, RFX4, RGS4, XBP1

Column: main.nxml--Gene
Genes (42): ACE, BCR, BDNF, BMAL1, CASP8, CRH, DISC1, DRD3, DRD4, DTNBP1, FKBP5, FOS, GABRA5, GAD1, GRIK3, GRK3, GRM3, JUN, MAG, MAOA, MLC1, MOBP, MTHFR, NAPG, NCAM1, NR1D1, NR3C1, NRG1, PAFAH1B3, PDLIM5, PER3, RELN, RFX4, RGS4, SLC12A6, SLC6A2, SLC6A4, SULT1A1, TF, TIMELESS, TPH2, XBP1
